Source: Rummagene, which extracts columns of genes from supplementary tables. Genes are given as human symbols even where the study used another organism, and not in the table's order.

Genes (8): KLKB1, CCR5, CCN2, IL6R, NT5E, CSF2, IL6, C5
Column: 43556_2022_Article_100.nxml--Target
Caption: have been granted approval or EUA or in late-stage clinical trials for COVID-19 (Table **4**)  MAbs first approved or in late-stage clinical trials for COVID-19bSARS-CoV-2IL6RAKLKB1TNFαCCR5CSF2IL-6C5CCN2NT5EGM-CSF2

Paper: PMC9684400
